Gene lists read by software from the paper's tables and supplementary files (Rummagene). Names were converted to human gene symbols, whatever the organism studied; row order is not kept.

Genes (6): ALK, EGFR, ERBB2, MET, RET, ROS1
Column: cancers-17-01844.nxml-Table_1-Targetable_Driver_Gene_Alterations

Paper: PMC12153872
